Source: Rummagene, which extracts columns of genes from supplementary tables. Genes are given as human symbols even where the study used another organism, and not in the table's order.

Genes (5): CCL4, GAPDH, IL6, NLRP3, TLR2
Column: eplasty17e27.nxml--Gene
Caption: those identified as being differentially regulated in the array, TLR2, NLRP3, CCL4, and IL6 (**Table 1**)  Primer sequences used for real-time reverse transcription-polymerase chain reaction*GAPDHTLR2NLRP3IL6CCL4

Paper: PMC5600145
